Paper: PMC13671829
Source: Rummagene, which extracts columns of genes from supplementary tables. Genes are given as human symbols even where the study used another organism, and not in the table's order.

Column: NIHMS2212246-supplement-3.xlsx-Sheet1-Unnamed_1
Genes (1743): A2M, AAAS, AATF, ABCB1, ABLIM3, ABRAXAS1, ABT1, ACIN1, ACSS2, ACTB, ACTC1, ACTN1, ACTN4, ACTR1B, ACTR5, ADAR, ADISSP, ADNP, AFF3, AFF4, AFP, AGFG1, AHCTF1, AHNAK2, AHSG, AIRIM, AKAP17A, AKAP8, AKAP8L, AKR1B1, AKR1C3, ALB, ALCAM, ALKBH5, ALYREF, AMBP, AMIGO2, AMPD2, ANK3, ANKIB1, ANKRD11, ANKRD54, ANP32A, ANP32B, ANP32E, ANTXR1, AP2M1, AP3D1, APBB2, APEX1, API5, APOA1, APOB, APOBEC3B, APOH, AQR, AREG, ARGLU1, ARHGAP1, ARHGAP29, ARHGDIB, ARHGEF10, ARHGEF28, ARID1A, ARID2, ARID4A, ARID5B, ARK2N, ARL1, ARL3, ARL6IP4, ARPC1A, ARPC3, ARPC4, ARPC5L, ASB6, ASF1B, ASH2L, ASMTL, ASNSD1, ASXL2, ATAD5, ATF6, ATG3, ATG7, ATP1B1, ATP1B3, ATP2B1, ATP2B4, ATP5MC1, ATR, ATXN1, AVL9, AXL, B2M, B3GALT6, B4GAT1, BACC1, BAG2, BAG3, BAP1, BARD1, BASP1, BAZ1A, BAZ1B, BBX, BCAM, BCAR1, BCAS2, BCCIP, BCHE, BCL7C, BCL9, BCLAF1, BCR, BEND3, BET1L, BICD1, BIN1, BKGD, BMS1, BOD1L1, BOP1, BPGM, BRAF, BRD2, BRD3, BRD4, BRD8, BRF2, BRIP1, BRIX1, BRMS1L, BRWD3, BST2, BTAF1, BTBD9, BTN2A1, BUB3, BUD13, BUD23, BUD31, BYSL, C11orf98, C1D, C1orf174, C1orf35, C1orf52, C3, C4A, C5orf15, C5orf22, C5orf24, C6orf47, C7, CAAP1, CACNA2D1, CACTIN, CALB2, CALD1, CAP1, CAP2, CAPG, CAPN5, CAPNS1, CASP4, CAV1, CBX1, CBX3, CBX4, CBX5, CBX8, CCAR1, CCAR2, CCDC137, CCDC181, CCDC57, CCDC71L, CCDC86, CCN1, CCN2, CCNE2, CCNK, CCNL1, CCNT1, CCNY, CCNYL1, CD151, CD2AP, CD2BP2, CD44, CD46, CD55, CD58, CD59, CD74, CD81, CD82, CD9, CDC42, CDC45, CDC5L, CDC73, CDCA2, CDCA5, CDCA8, CDH13, CDH19, CDH2, CDK11A, CDK12, CDK13, CDK7, CDKN1B, CDT1, CEBPB, CEBPZ, CELF1, CEMIP2, CENPC, CENPF, CENPN, CENPV, CERS1, CFDP1, CFL2, CGGBP1, CHAMP1, CHD1, CHD1L, CHD2, CHD4, CHD7, CHD8, CHD9, CHEK2, CHERP, CHLSN, CHST2, CHTOP, CIC, CIRBP, CKAP4, CKM, CLINT1, CLTA, CMAS, CMSS1, CMTM6, CMTR1, CNN2, CNN3, CNOT12, CNRIP1, COIL, COL14A1, COL15A1, COL18A1, COL1A2, COL5A2, COL5A3, COL6A3, COQ6, CORO1C, CP, CPNE3, CPSF2, CPSF4, CPSF6, CPSF7, CREB1, CRIP2, CRIPT, CRNKL1, CRTAP, CRYAB, CRYBG1, CSTF1, CSTF3, CTBP1, CTBP2, CTCF, CTDP1, CTNNB1, CTNNBL1, CTNND1, CTR9, CTTNBP2NL, CUL9, CUX1, CWC15, CWC22, CWC25, CWC27, CWF19L1, CYLD, CYP27A1, DAXX, DAZAP1, DBN1, DBR1, DCAF1, DCAF13, DCAF15, DCAF4, DCBLD2, DCHS2, DCLK3, DCPS, DCT, DCUN1D3, DCUN1D5, DCXR, DDHD1, DDX17, DDX18, DDX21, DDX23, DDX24, DDX27, DDX31, DDX39A, DDX39B, DDX41, DDX42, DDX46, DDX47, DDX49, DDX5, DDX50, DDX52, DDX54, DDX56, DDX60, DEK, DENND4B, DGCR8, DHDDS, DHX15, DHX16, DHX35, DHX37, DHX38, DHX8, DHX9, DIDO1, DIMT1, DIPK1A, DIS3, DKC1, DLC1, DMXL2, DNAJB4, DNAJC8, DNM2, DNMBP, DNMT1, DNTTIP1, DNTTIP2, DOP1B, DPF2, DR1, DRAP1, DROSHA, DSC1, DSG1, DSN1, DSP, DTL, DTNBP1, DUS3L, DUSP14, DXO, DYSF, EBNA1BP2, ECE1, EDIL3, EED, EEF1A2, EFR3A, EFTUD2, EGFR, EHBP1L1, EHD1, EHMT2, EIF2AK4, EIF4A3, ELAVL1, ELL, ELOA, ELP3, ELP5, EMG1, EMP3, ENDOD1, ENG, ENPP1, ENPP4, EP400, EPC1, EPG5, EPHB2, EPPK1, ERBB2, ERC1, ERCC1, ERCC4, ERG28, ERH, ERRFI1, ESCO2, ESF1, EVI5, EWSR1, EXD2, EXOC1, EXOC3, EXOC3L4, EXOC4, EXOC6B, EXOC7, EXOSC1, EXOSC10, EXOSC2, EXOSC3, EXOSC4, EXOSC5, EXOSC6, EXOSC7, EXOSC9, EZR, F2R, FAM111A, FAM204A, FAM222B, FAM50A, FANCB, FANCI, FAP, FASN, FAT1, FBL, FBLN1, FBXL12, FBXO11, FBXO28, FBXO30, FCF1, FEN1, FERMT2, FGB, FGF2, FGFR3, FHL1, FHL2, FHL3, FHOD1, FHOD3, FIGNL1, FIP1L1, FIZ1, FKBP7, FKBP9, FLG, FLG2, FLNA, FLNB, FLNC, FLYWCH2, FMNL1, FNBP4, FOSL2, FOXK2, FOXP4, FRG1, FRMD4A, FSCN1, FTO, FTSJ1, FTSJ3, FUBP1, FUBP3, FUS, FYCO1, GALNT1, GALNT11, GALNT13, GALNT2, GAR1, GATAD1, GATAD2A, GATAD2B, GBP1, GCC1, GCLM, GDI1, GEM, GFPT2, GFUS, GINS1, GINS3, GLE1, GLG1, GLIPR1, GLIPR2, GLT8D1, GLYR1, GMEB1, GMEB2, GNA11, GNA12, GNAI2, GNAO1, GNAS, GNB1, GNB2, GNL2, GNL3, GOLGA1, GOLM1, GPATCH1, GPATCH11, GPATCH4, GPKOW, GPNMB, GRAMD1A, GSDMA, GTF2A2, GTF2B, GTF2E1, GTF2F1, GTF2F2, GTF2H2, GTF2H4, GTF2I, GTF3C1, GTF3C3, GTF3C5, GTPBP4, GZF1, H1-0, H1-10, H1-2, H1-3, H1-4, H1-5, H2AC20, H2AC21, H2AC25, H2AJ, H2AX, H2AZ2, H2BC12, H2BC13, H2BC26, H3-4, H4C1, HACL1, HAT1, HCFC1, HDAC1, HDAC2, HDAC3, HDGF, HDGFL2, HDGFL3, HEATR1, HEATR3, HEATR6, HEBP2, HEG1, HELLS, HELZ, HEXIM1, HEXIM2, HGH1, HIP1R, HIRIP3, HIVEP1, HLA-A, HLA-B, HLA-C, HLA-DMB, HLA-DPA1, HLA-DPB1, HLA-DRB1, HLA-DRB5, HLTF, HMG20A, HMGA1, HMGA2, HMGB1, HMGB2, HMGB3, HMGN1, HMGN2, HMGN3, HMGN4, HMGN5, HNMT, HNRNPA0, HNRNPA1, HNRNPA1L2, HNRNPA2B1, HNRNPA3, HNRNPAB, HNRNPC, HNRNPD, HNRNPDL, HNRNPF, HNRNPH1, HNRNPH2, HNRNPH3, HNRNPK, HNRNPL, HNRNPLL, HNRNPM, HNRNPR, HNRNPU, HNRNPUL1, HNRNPUL2, HOXC4, HP1BP3, HS2ST1, HSF1, HSPB1, HTATSF1, ICAM1, IFI16, IK, IL1B, IL36RN, ILF2, ILF3, ILK, ILKAP, IMP3, IMP4, INA, INO80C, INTS10, INTS11, INTS12, INTS13, INTS14, INTS15, INTS2, INTS3, INTS4, INTS5, INTS9, IQGAP1, IQSEC1, IRF2BP1, IRF2BP2, IRF2BPL, IRF3, IRF9, ISY1, ITGA1, ITGA2, ITGA3, ITGA5, ITGAV, ITGB1, ITGB3, ITGB5, ITIH2, ITIH3, IWS1, JARID2, JMJD6, JUNB, KALRN, KANSL1, KCMF1, KCTD12, KCTD15, KDELR2, KDELR3, KDM1B, KDM2A, KDM4B, KDM5A, KHDC4, KHDRBS1, KHDRBS3, KHSRP, KIAA1217, KIAA1671, KIF20B, KIF21B, KIF22, KIF5B, KIFAP3, KIFC1, KIN, KLC1, KLC2, KLF13, KLHL7, KNOP1, KPRP, KRAS, KRI1, KRR1, KRT1, KRT10, KRT14, KRT16, KRT18, KRT2, KRT5, KRT6A, KRT77, KRT78, KRT8, KRT81, KRT9, LAMB2, LARP6, LARP7, LAS1L, LCP1, LDB1, LDLR, LDLRAP1, LEMD3, LENG1, LEO1, LGALS3, LIF, LIG1, LIG3, LIMA1, LIMD1, LIMS1, LMCD1, LMNA, LMNB1, LMNB2, LNPEP, LPAR1, LPXN, LRIF1, LRP1, LRRC41, LRRC8A, LRRC8C, LRWD1, LSM4, LSM6, LSM7, LSM8, LTF, LUC7L2, LUC7L3, LUZP1, LYAR, LYSET, LZTFL1, LZTR1, MACROH2A1, MAD1L1, MAFF, MAGEC1, MAGED2, MAGOH, MAK16, MAN1A2, MAN1B1, MAN2A2, MAP1S, MAP2K1, MAP3K20, MAPK4, MAPKAP1, MARCKS, MARCKSL1, MATN2, MATR3, MAU2, MBD1, MBD2, MBD3, MBNL1, MBNL2, MCM2, MCM3, MCM3AP, MCM4, MCM5, MCM6, MCM7, MCRS1, MDC1, MEAK7, MED1, MED12, MED13, MED16, MED17, MED23, MED25, MED27, MED28, MEPCE, MET, METTL1, METTL16, METTL3, MEX3C, MFAP1, MGA, MGAT1, MIB2, MICALL1, MICALL2, MIER3, MITF, MKI67, MLANA, MME, MNAT1, MOB4, MOCS1, MORC2, MORF4L1, MPG, MPHOSPH10, MPZL1, MRC2, MRE11, MRTO4, MSH2, MSH6, MSL3, MSN, MT-ATP8, MT1X, MT2A, MTA1, MTA2, MTA3, MTDH, MTMR9, MTREX, MYADM, MYBBP1A, MYDGF, MYEF2, MYH11, MYH9, MYL12B, MYL6, MYL6B, MYLK, MYO1B, MYO6, MYOF, NACC1, NADSYN1, NANS, NAP1L1, NARF, NASP, NAT10, NAV3, NCAPD3, NCBP1, NCBP2, NCOA1, NCOA5, NCOR1, NCOR2, NEDD4, NEFL, NEGR1, NELFB, NELFE, NFATC2IP, NFIC, NFIX, NFRKB, NGDN, NHP2, NIBAN2, NIFK, NIP7, NKRF, NMNAT1, NNMT, NOC2L, NOC3L, NOC4L, NOL10, NOL11, NOL6, NOL7, NOL8, NOL9, NOLC1, NOM1, NONO, NOP10, NOP14, NOP16, NOP2, NOP53, NOP56, NOP58, NOSIP, NOTCH2, NPM1, NPM3, NR2F2, NR2F6, NRAS, NRF1, NRG1, NRP1, NSA2, NSD3, NSMCE3, NSMCE4A, NSRP1, NSUN2, NT5C2, NT5DC3, NT5E, NTHL1, NUCKS1, NUCLEOLIN, NUDT16L1, NUDT21, NUMA1, NUMB, NUMBL, NUP107, NUP133, NUP153, NUP155, NUP160, NUP188, NUP205, NUP35, NUP37, NUP42, NUP50, NUP58, NUP85, NUP93, NUP98, NUSAP1, NXF1, OGA, OGFOD1, ORC2, ORC4, ORMDL2, OSBPL6, OSGEP, P4HA2, PABPN1, PACS1, PAF1, PAFAH1B1, PAG1, PAK1IP1, PAK2, PALLD, PALM2AKAP2, PAPOLA, PAPOLB, PAPOLG, PAPPA, PAPSS1, PARD6B, PARN, PARP1, PARVA, PAWR, PAXBP1, PBRM1, PBX3, PCDHGB4, PCDHGC4, PCOLCE, PCYT1A, PDCD11, PDE4D, PDE5A, PDLIM1, PDLIM2, PDLIM3, PDLIM5, PDLIM7, PDS5A, PDS5B, PDXDC1, PEA15, PELP1, PES1, PGAM4, PHACTR4, PHAX, PHC2, PHC3, PHF1, PHF12, PHF14, PHF20, PHF20L1, PHF23, PHF5A, PHIP, PHLDA2, PHLDB1, PHLDB2, PIAS1, PICALM, PIK3CD, PINX1, PIP4K2B, PLAU, PLAUR, PLCB4, PLOD3, PLP1, PLP2, PLRG1, PLS3, PLSCR3, PLXNA1, PLXNA3, PLXNB2, PMEL, PMF1, PML, PNKP, PNN, PNO1, PNP, PODXL, POGLUT2, POGZ, POLB, POLD1, POLDIP3, POLE, POLE3, POLE4, POLR1A, POLR1B, POLR1E, POLR1F, POLR2A, POLR2E, POM121, POP1, POP4, POP7, PORCN, POU3F3, PPAN, PPFIA1, PPFIBP1, PPHLN1, PPIC, PPIE, PPIG, PPIL2, PPM1G, PPP1R10, PPP1R13L, PPP1R18, PPP1R8, PPP1R9B, PPP3CA, PPWD1, PQBP1, PRAG1, PRAME, PRCC, PRDM2, PRDX1, PRDX2, PRKAA2, PRKAG2, PRKAR2B, PRKDC, PRKRIP1, PRMT3, PRP4K, PRPF19, PRPF3, PRPF31, PRPF4, PRPF40A, PRPF6, PRPF8, PRPH, PRPS1, PSIP1, PSME3, PSPC1, PTBP1, PTGES, PTK7, PTMA, PTMS, PTPN12, PTPN14, PTPN21, PTPN9, PTPRE, PTPRG, PTPRZ1, PUF60, PUM3, PUS7, PVR, PWP2, PXN, PYURF, QKI, QRICH1, QSOX1, R3HCC1, RAB11FIP5, RAB13, RAB23, RAB31, RAB33B, RAB35, RAB3B, RAB40C, RAB8A, RABGAP1L, RAC1, RAC2, RACGAP1, RAD1, RAD21, RAD50, RAD51D, RAE1, RAF1, RALA, RALY, RANBP2, RANBP3, RAP1B, RAP2B, RAPH1, RASA1, RASA2, RAVER1, RB1, RBBP4, RBBP5, RBBP6, RBBP7, RBIS, RBM10, RBM12B, RBM14, RBM15, RBM15B, RBM17, RBM19, RBM22, RBM25, RBM26, RBM27, RBM28, RBM3, RBM33, RBM34, RBM39, RBM4, RBM42, RBM4B, RBM5, RBM7, RBM8A, RBMX, RBMXL1, RBPJ, RBPMS, RCC1, RCC2, RCL1, RCOR1, RCOR3, RECQL, RECQL5, REEP5, RELCH, REPIN1, RETREG3, REXO1, REXO4, RFC1, RFC3, RFTN1, RFX2, RFX5, RGS10, RHOB, RIF1, RIN1, RING1, RIOX1, RIOX2, RNASEH2B, RND3, RNF113A, RNF220, RNF40, RNGTT, RNMT, RNPEPL1, RNPS1, RP2, RP9, RPA1, RPA2, RPA3, RPF1, RPF2, RPL37A, RPL6, RPL7L1, RPP25L, RPP30, RPP38, RPRD1A, RPRD1B, RPS6KA4, RRAD, RRAS, RRAS2, RRBP1, RREB1, RRP1, RRP12, RRP15, RRP1B, RRP7A, RRP8, RRP9, RRS1, RSBN1L, RSF1, RSL1D1, RSL24D1, RSRC1, RTF1, RTF2, RTKN, RTN1, RTN4, RUNX1, RXRB, RXYLT1, S100A9, S1PR3, SACK1F, SACK1G, SAE1, SAFB, SAFB2, SAMHD1, SAP130, SAP18, SAP30, SAP30BP, SARNP, SART1, SART3, SATB2, SBNO1, SBSN, SCAF1, SCAF11, SCAF4, SCAF8, SCAMP4, SCML2, SCYL1, SCYL3, SDAD1, SDC4, SDE2, SDF4, SELENOH, SELENON, SEMA7A, SENP1, SENP3, SEPHS1, SEPTIN11, SEPTIN5, SERINC2, SERPINA3, SERPINA7, SERPINB12, SERPINB2, SERPINB3, SERPINB9, SERPINC1, SERPIND1, SERPINF1, SERPINF2, SESN2, SET, SETD2, SF1, SF3A1, SF3A2, SF3A3, SF3B1, SF3B2, SF3B3, SF3B4, SF3B5, SF3B6, SFN, SFPQ, SFRP1, SFSWAP, SH3BGRL2, SH3BP4, SH3GLB1, SIN3A, SIN3B, SIRT1, SIRT6, SIX5, SLBP, SLC12A4, SLC16A1, SLC16A6, SLC1A5, SLC20A1, SLC22A4, SLC25A23, SLC25A32, SLC2A1, SLC31A1, SLC35A1, SLC35B2, SLC35B3, SLC38A1, SLC39A14, SLC44A2, SLC45A2, SLC4A1AP, SLC52A2, SLC7A1, SLC7A6, SLC9A1, SLC9A7, SLFN11, SLFN5, SLTM, SLU7, SLX9, SMAD3, SMARCA1, SMARCA2, SMARCA4, SMARCA5, SMARCAD1, SMARCC1, SMARCC2, SMARCD1, SMARCD2, SMARCE1, SMC1A, SMC3, SMC5, SMCHD1, SMIM7, SMNDC1, SMPD4, SMU1, SNAP25, SNRNP200, SNRNP40, SNRNP70, SNRPA, SNRPA1, SNRPB, SNRPB2, SNRPC, SNRPD2, SNRPD3, SNRPE, SNRPF, SNRPG, SNU13, SNW1, SNX7, SON, SP100, SP110, SP140L, SPAG7, SPECC1L, SPIN1, SPIN4, SPOUT1, SPTY2D1, SRBD1, SRCAP, SRF, SRFBP1, SRGAP1, SRRM1, SRRM2, SRRT, SRSF1, SRSF10, SRSF11, SRSF12, SRSF2, SRSF3, SRSF4, SRSF5, SRSF6, SRSF7, SRSF9, SSB, SSBP3, SSRP1, ST3GAL2, ST3GAL5, STAG1, STAG2, STAT5B, STEAP3, STK11, STK39, STOML1, STRBP, STX12, STX4, SUB1, SUDS3, SUGP1, SUGP2, SUMO1, SUMO2, SUN1, SUN2, SUPT16H, SUPT4H1, SUPT5H, SUPT6H, SUSD5, SUV39H1, SUZ12, SVIL, SYF2, SYNCRIP, SYNE3, SYNGR2, SYNJ2, SYT1, TACC2, TADA1, TAF10, TAF12, TAF15, TAF4, TAF6, TAF6L, TAF9, TAGLN2, TALDO1, TARDBP, TASOR, TAX1BP3, TBC1D17, TBC1D2, TBC1D2B, TBC1D4, TBCEL, TBL1XR1, TBL3, TCEA1, TCEAL3, TCEAL4, TCERG1, TCOF1, TDP1, TEAD1, TENT4B, TEP1, TERF2, TES, TEX10, TEX2, TF, TFAP2A, TFAP4, TFRC, TGFB1I1, TGFBI, TGM2, TGM3, TGOLN2, THAP11, THBS4, THOC1, THOC2, THOC3, THOC5, THOC7, THRAP3, THTPA, THUMPD1, THUMPD3, TIA1, TIAL1, TIMELESS, TIMP2, TIPE3, TJP2, TKT, TLE1, TLE3, TLN1, TM2D2, TM9SF4, TMA16, TMEM132A, TMEM163, TMEM165, TMEM209, TMEM214, TMEM63B, TMPO, TNC, TNFAIP8, TNFRSF10B, TNFRSF12A, TOE1, TONSL, TOP1, TOP2A, TOP2B, TOR1AIP1, TOR2A, TOX4, TP53BP1, TP53I11, TPBG, TPCN1, TPD52L1, TPD52L2, TPM1, TPM3, TPM4, TPR, TPX2, TRA2A, TRA2B, TRAF7, TRAPPC13, TRIM16, TRIM22, TRIM24, TRIM27, TRIM28, TRIM32, TRIM33, TRIR, TRMT1, TRMT1L, TRMT2A, TRMT6, TRMT61A, TSC22D2, TSEN2, TSEN34, TSLIG2, TSLIG3B, TSPYL1, TSPYL2, TTC14, TTL, TTN, TUBB1, TUBGCP6, TUT1, TWF1, TYRP1, U2AF1, U2AF2, U2SURP, UACA, UAP1, UBA2, UBA3, UBA5, UBE2E1, UBE2E2, UBE2I, UBE2O, UBQLN4, UBR4, UBR5, UBR7, UBTF, UIMC1, UNC13B, UPP1, URB1, USF2, USP22, USP24, USP3, USP31, USP38, USP39, USP48, UTP14A, UTP18, UTP20, UTP23, UTP3, UTP4, UTP6, VAMP2, VAMP3, VASP, VAT1L, VAV2, VCL, VEZF1, VGLL4, VIM, VIPR1, VIRMA, VPS72, VRK1, WAC, WAPL, WBP11, WDFY3, WDR12, WDR13, WDR18, WDR3, WDR33, WDR36, WDR4, WDR43, WDR44, WDR46, WDR5, WDR55, WDR70, WDR74, WDR75, WDR82, WDR87, WIZ, WNT5B, WRNIP1, WTAP, XAB2, XPC, XPO5, XRCC1, XRCC4, XRCC5, XRCC6, XRN2, YES1, YJU2, YKT6, YLPM1, YTHDC1, YY1, ZBTB1, ZBTB17, ZBTB21, ZBTB38, ZC2HC1A, ZC3H11A, ZC3H14, ZC3H18, ZC3H4, ZC3HC1, ZCCHC7, ZCRB1, ZDHHC5, ZEB2, ZFAND3, ZFP91, ZFR, ZFTRAF1, ZFYVE27, ZGPAT, ZMYM2, ZMYM4, ZMYND8, ZNF132, ZNF146, ZNF207, ZNF217, ZNF24, ZNF280C, ZNF318, ZNF326, ZNF346, ZNF384, ZNF48, ZNF512, ZNF516, ZNF524, ZNF579, ZNF592, ZNF609, ZNF629, ZNF638, ZNF668, ZNF691, ZNF701, ZNF726, ZNF740, ZNF787, ZNF791, ZNF800, ZNF830, ZNF841, ZRANB2, ZSWIM6, ZYX

Column: NIHMS2212246-supplement-4.xlsx-Sheet1-Unnamed_2
Genes (354): ABCA7, ABCB9, ACP7, ADGRB3, ADRA1B, ADRB2, AJM1, AKAP5, AKR1E2, ALCAM, ALDH1L1, ALDH8A1, AMER1, AMIGO2, AMIGO3, ANKEF1, ANKRD36, ANO5, ANTXR1, ANTXR2, APLP2, APOA1, APP, ATP10D, ATP4A, ATP8B1, AUH, BACE2, BMERB1, C1orf159, C1orf21, C1orf226, C2CD4C, C8orf58, CADM1, CADM4, CAVIN1, CAVIN3, CBARP, CD151, CD274, CD276, CD320, CD44, CD82, CD99, CD99L2, CDC42EP1, CEMIP2, CHCHD6, CHODL, CHRM3, CHST3, CLBA1, CLDN3, CMKLR1, CRIM1, CSPG4, CTSG, CYSLTR1, CYTIP, DAG1, DCBLD1, DCBLD2, DGCR2, DLL1, DNAJC1, DNLZ, DSC2, DSG2, DUSP22, EDNRB, EFEMP2, EFNB2, ELFN2, ELMOD1, EMB, EMC7, ENTREP3, EPHA2, EPHA3, EPHA5, EPHB1, EPHB3, EPHB4, EVA1A, EVI2A, F11R, FGFRL1, FKBP9, FLRT2, FLRT3, FOXF2, FRAS1, FURIN, FUT4, FZD3, FZD5, GABRA2, GABRA3, GAP43, GEM, GGN, GHR, GLG1, GPR19, GPR39, GRAMD4, GRIK2, GRK5, GYPC, HEG1, HLA-A, HLA-B, HMOX1, HTR7, IFNAR2, IL13RA1, IL16, IL1RAPL1, IL31RA, IL36G, IL7R, IMPA2, ITGA1, ITGA2, ITGA3, ITGA5, ITGA6, ITGB1, ITGB3, ITGB5, ITGB6, ITGB8, JAG1, JAM2, JCHAIN, JPH2, KCTD16, KCTD4, KIAA0319L, KLK10, KRT15, KRT3, L1CAM, LCN2, LGALS7, LITAF, LMAN1, LRFN3, LRP5, LRP6, LRRC15, LRRC75B, LY6D, MAPKAPK5, MARCHF8, MBP, MCAM, MEGF9, MIEF2, MMGT1, MND1, MPP1, MPZL1, MRC2, MRPS33, MUC5B, MYRF, NAPRT, NCR3LG1, NDUFB7, NECTIN3, NETO1, NETO2, NKD1, NLGN1, NLGN4X, NPTN, NRG2, NRP2, NUAK2, NUCB1, ORAI2, ORMDL1, OSTM1, P2RY1, P2RY2, PCDH1, PCDH17, PCDH18, PCDH7, PCDH9, PCDHA7, PCDHB15, PCDHB16, PCDHB2, PCDHB3, PCDHGA1, PCDHGA10, PCDHGA2, PCDHGA7, PCDHGA9, PCDHGB1, PCDHGB2, PCDHGB3, PCDHGB4, PCDHGB5, PCDHGB6, PCDHGB7, PCDHGC5, PDCD1LG2, PDE3B, PDZD4, PECAM1, PERP, PHTF1, PIGR, PITPNA, PKDREJ, PLA2G4E, PLCB1, PLCH1, PLEKHO1, PLK3, PLPP1, PLPP3, PLSCR3, PLSCR4, PLXDC2, PLXNB3, PODXL, PODXL2, PPFIA1, PPFIA3, PPP1R3C, PRELID1, PRLR, PTGER2, PTPRJ, PTTG1IP, RAB6B, RAP1GAP, RAPGEF3, RASD1, RASD2, REC8, RELL2, RFTN2, RGS17, RNASE7, RNF13, RNF149, RNF180, RNF24, RP2, RYK, SCEL, SDC1, SDC2, SDC3, SDC4, SECTM1, SELPLG, SEMA6B, SERINC2, SERPINB13, SFT2D2, SGCB, SGCE, SHISA4, SHISA5, SIRPA, SLC12A8, SLC1A5, SLC22A5, SLC2A13, SLC39A10, SLC39A14, SLC39A6, SLC39A8, SLC3A2, SLC44A2, SLC6A15, SLC6A6, SLC9A9, SLC9C2, SLCO3A1, SLITRK3, SLPI, SLURP2, SNAP23, SNN, SPRED1, SPRR2D, SPRR2G, SPRR5, SPRY2, STIM1, STIMATE, STK32B, STX11, SULT2B1, SVIP, SYP, SYT5, TADA1, TENM2, TENM3, TENM4, TESK1, TGOLN2, THBD, THSD7A, TIAM1, TIAM2, TLR2, TLR6, TM2D3, TMC7, TMEM100, TMEM106A, TMEM109, TMEM200C, TMEM237, TMEM248, TMEM35A, TMEM35B, TMEM51, TMEM59L, TMEM9, TNFRSF10A, TNFSF11, TNFSF15, TPRG1, TRIQK, TRPA1, TRPC4, TRPM4, TSPAN10, TYW1B, VAMP3, VAMP8, VANGL1, VANGL2, VASN, VSTM4, VXN, YKT6, ZDHHC1, ZDHHC20, ZDHHC7, ZDHHC9, ZNRF3
